Paper: PMC9579318 (part 2 of 2)
Source: Rummagene, which extracts columns of genes from supplementary tables. Genes are given as human symbols even where the study used another organism, and not in the table's order.

Column: Table_3.xlsx-All_gene_lists-Casella_UP
Caption: as ASIGs because they are upregulated during cellular senescence; they are all listed in **Supplementary Table S3**  Aging/senescence-induced genes  Click here for additional data file
Genes (39): DNAI3, SARAF, DIO2, PTCHD4, RND3, PDLIM1, H2AJ, SAMD9L, POFUT2, DHRS7, CDC50A, LRP10, ARRDC4, PAM, CLDN1, PLOD1, DNAI4, LDAF1, BLCAP, KIAA1671, SLC16A14, ELMOD1, FAM234B, CCND3, SLCO2B1, TNFSF13B, SRPX, TAP1, SMCO3, SLC9A7, GPR155, FILIP1L, SRPX2, STAT1, JCAD, CHPF2, TMEM59, NCSTN, TNFRSF10C

Column: Table_3.xlsx-All_gene_lists-sencan_geneset
Caption: as ASIGs because they are upregulated during cellular senescence; they are all listed in **Supplementary Table S3**  Aging/senescence-induced genes  Click here for additional data file
Genes (110): CCDC59, ZNF674, CDHR4, BLOC1S3, TRNAU1AP, STK38L, CDKN1A, ALG6, ITGAM, HMGN2, NEURL3, NDUFC1, ZNF628, IFIT2, RBM10, NDUFA12, TAF6, SRSF2, ARL6IP4, NKIRAS1, BTN1A1, SLC23A3, NRF1, HNRNPR, PPP2R5B, MAP1LC3B, UQCRC1, FOS, SPIDR, TMEM217, TPCN2, C18orf32, MAGEB6, ZNF490, ZNF564, DHPS, SRSF7, RIGI, IFIT1, OVGP1, ZFYVE1, SOS1, H2AC20, RNF103, TRA2B, CCDC174, GFY, FOXD4L1, CCDC34, CATSPERG, ZNF2, EEFSEC, SREBF1, THAP6, ZDHHC12, HNRNPA1, PLA2G4C, THAP7, DYNC2I2, RNF111, UFM1, ANAPC15, RFPL4A, NTAQ1, TECR, RBM14, HMGB1, C2orf42, JMJD7, ITGB1BP2, KANTR, ZNFX1, PCIF1, RPL7A, THOC6, NT5C, C14orf93, ISG15, UGT2B15, SLC25A45, AFF4, TRAPPC12, R3HCC1L, SNRPA, RASSF3, TRIM35, CZIB, NRM, MAMDC4, ZBTB12, ANP32B, UBE4B, CRYZL1, TAC3, HNRNPM, MRPS24, RTEL1, IPCEF1, HAUS5, SRSF4, ATG4A, SFPQ, BRAP, TPRG1L, HAUS4, RUNDC1, TMCO6, GPN3, STX3, H4C8

Column: Table_3.xlsx-All_gene_lists-Hernandez
Caption: as ASIGs because they are upregulated during cellular senescence; they are all listed in **Supplementary Table S3**  Aging/senescence-induced genes  Click here for additional data file
Genes (28): TAF13, ZBTB7A, UFM1, ADPGK, CHMP5, ATOSB, ACADVL, RAI14, DYNLT3, B4GALT7, SLC10A3, PLK3, DGKA, CCND1, P4HA2, POFUT2, TOLLIP, PLXNA3, SLC16A3, TSPAN13, SCOC, DDA1, NOL3, BCL2L2, KLC1, ZNHIT1, GBE1, TMEM87B

Column: Table_3.xlsx-All_gene_lists-BIOCARTA_LONGEVITY_PATHWAY
Caption: as ASIGs because they are upregulated during cellular senescence; they are all listed in **Supplementary Table S3**  Aging/senescence-induced genes  Click here for additional data file
Genes (15): SOD1, PIK3CG, IGF1, SOD3, FOXO3, CAT, SOD2, GHR, GH1, AKT1, SHC1, HRAS, IGF1R, PIK3CA, PIK3R1

Column: Table_3.xlsx-All_gene_lists-MAGALHAES_AGING_UP
Caption: as ASIGs because they are upregulated during cellular senescence; they are all listed in **Supplementary Table S3**  Aging/senescence-induced genes  Click here for additional data file
Genes (54): TMED10, GPNMB, FCGR2B, ADIPOR2, IL33, C1QA, C3, C1QC, H1-2, HBA1, LAPTM5, FCGR2A, MPEG1, MGST1, MT1F, SGK1, CLIC4, VAT1, APOD, CTSS, ANXA5, MSN, C4A, ANXA3, PCSK6, S100A4, EFEMP1, HCST, SERPING1, HLA-G, GFAP, JCHAIN, CLU, TXNIP, RNF213, B2M, LGALS3, GBP2, RASA3, DERL1, C1QB, SPP1, PTGES3, VWF, GSTA1, EFCAB14, LITAF, NDRG1, LYZ, GNS, S100A6, DCLK1, NPC2, PSMD11

Column: Table_3.xlsx-All_gene_lists-FRIDMAN_SENESCENCE_UP
Caption: as ASIGs because they are upregulated during cellular senescence; they are all listed in **Supplementary Table S3**  Aging/senescence-induced genes  Click here for additional data file
Genes (77): IGFBP2, IGFBP7, TNFAIP2, SMPD1, CYP1B1, IGSF3, FILIP1L, IRF7, RAB31, NRG1, RAB5B, HTATIP2, NME2, CLTB, CDKN2B, CITED2, PEA15, RAC1, ISG15, IFNG, S100A11, STAT1, GUK1, CDKN2A, IGFBP4, CDKN1C, TNFAIP3, CDKN2D, MAP1LC3B, VIM, CDKN1A, ING1, IGFBP6, NDN, SERPINE1, IGFBP1, CD44, RGL2, TGFB1I1, CCND1, ALDH1A3, TP53, AOPEP, RAB13, F3, HBS1L, GSN, OPTN, CCN2, RABGGTA, TSPYL5, IRF5, CREG1, HSPA2, RBL2, IGFBP3, COL1A2, SOD1, SPARC, IGFBP5, FN1, SERPINB2, SMURF2, ESM1, EIF2S2, MDM2, IFI16, CXCL14, MAP2K3, HPS5, RRAS, CRYAB, TFAP2A, TES, THBS1, RHOB, MMP1

Column: Table_3.xlsx-All_gene_lists-GOBP_CELL_AGING
Caption: as ASIGs because they are upregulated during cellular senescence; they are all listed in **Supplementary Table S3**  Aging/senescence-induced genes  Click here for additional data file
Genes (103): TP63, CDK6, ZNF277, NPM1, BCL2, YBX1, ATM, SERPINE1, DNAJA3, B2M, MAGEA2, ICAM1, CTC1, BGLAP, CHEK1, PLA2R1, ULK3, KIR2DL4, ATR, MAP2K1, PML, PLK2, SRF, ZMPSTE24, PRKDC, WNT1, RBL1, CDKN2A, TERT, ABL1, PAWR, ZNF354A, VASH1, PDCD4, MAPK14, SOD1, ING2, MIF, KAT6A, OPA1, PRELP, NSMCE2, CDKN1A, FOXM1, TERF2, H2AX, CGAS, FZR1, HRAS, MORC3, WRN, SLC30A10, CDKN2B, NEK4, HMGA2, TBX3, NOX4, HLA-G, RSL1D1, BMPR1A, ZKSCAN3, PRKCD, SMC6, BRCA2, KRAS, CALR, MNT, AKT3, ARG2, MARCHF5, TWIST1, ID2, NUAK1, HMGA1, MAP3K3, MME, PTEN, MTOR, ZMIZ1, EEF1E1, LIMS1, TP53, TBX2, PNPT1, MAPKAPK5, SMC5, LMNA, MAGEA2B, BCL6, WNT16, PRMT6, NEK6, NUP62, SIRT1, FBXO5, ROMO1, ECRG4, CHEK2, ERCC1, YPEL3, SPI1, BMAL1, BCL2L12

Column: Table_3.xlsx-All_gene_lists-REACTOME_CELLULAR_SENESCENCE
Caption: as ASIGs because they are upregulated during cellular senescence; they are all listed in **Supplementary Table S3**  Aging/senescence-induced genes  Click here for additional data file
Genes (195): H2BC6, H2AZ1, RBBP7, H2AC19, MAPK9, MAPK1, TNRC6C, UBE2D1, ACD, CBX6, MAPK8, H2BC12, H2BC12L, CDKN1B, LMNB1, H2BC7, H2BC8, CBX4, H3-3B, EZH2, CDC26, H2BC5, CDK6, TNIK, EED, RELA, IFNB1, H4C4, UBA52, ANAPC4, H2BC10, ANAPC2, MAP2K7, RNF2, EP400, MAPK11, SP1, H2BC9, H3C11, ANAPC11, TERF1, E2F2, H4C1, AGO4, AGO3, H2AJ, UBB, IL1A, UBE2E1, NBN, MAPK14, H3C10, H2AC7, MAPK7, CEBPB, H4C5, CXCL8, MDM4, ID1, H1-5, MAP2K4, IGFBP7, TNRC6B, TERF2IP, POT1, MAPK10, H4C12, CDKN2C, MAPKAPK3, RPS27A, H3C14, CCNA1, MINK1, CDK2, KAT5, H4C6, ATM, H3C8, RB1, TFDP2, H3-3A, H2BC17, UBE2S, MAP2K3, MRE11, ANAPC5, PHC1, ERF, MAPK3, EHMT1, H1-0, SUZ12, FOS, ANAPC7, CDKN2A, MAPKAPK2, H3C12, HMGA2, UBN1, CBX8, PHC2, ETS2, PHC3, H2AC20, H2BC4, MDM2, H2BC3, ANAPC10, H3-4, H2BC13, TP53, CDC16, H2BC1, H3C2, H4C11, MAP3K5, ETS1, RAD50, H2AC6, H3C4, E2F3, H2AC4, RPS6KA1, MAPKAPK5, RING1, CDKN2D, H2BC26, BMI1, H4C14, H4C15, H1-4, FZR1, CCNE2, JUN, H3C6, CDK4, MAP2K6, MOV10, H4C3, MAP4K4, H1-1, E2F1, AGO1, CDKN1A, VENTX, H2BC21, H3C7, H1-3, HMGA1, TERF2, H4C8, RPS6KA2, IL6, H2AX, H2BC14, CABIN1, ANAPC1, EHMT2, H3C15, RPS6KA3, H2AB1, UBC, TNRC6A, CDC27, H4C9, H3C3, CDC23, H4C13, CCNE1, KDM6B, UBE2C, H2BC11, SCMH1, H1-2, RBBP4, STAT3, H2AC18, ASF1A, CCNA2, H2AC14, ANAPC16, H3C13, H2BC15, H3C1, TXN, TFDP1, NFKB1, CBX2, ANAPC15, H4C2, H2AZ2, H2AC8, CDKN2B, HIRA, TINF2

Column: Table_3.xlsx-All_gene_lists-TANG_SENESCENCE_TP53_TARGETS_UP
Caption: as ASIGs because they are upregulated during cellular senescence; they are all listed in **Supplementary Table S3**  Aging/senescence-induced genes  Click here for additional data file
Genes (33): ABCA8, SNCA, VAMP8, HBG2, A2M, ZMAT3, APLP1, GABBR2, HBG1, MMP3, ADAMTS5, ALDH3A2, USF2, SLC4A4, CCDC85B, HSD17B2, RAPGEF4, GBX2, COX7A1, NRG1, CDKN1A, CCND2, C7, LCAT, TSPAN12, IVNS1ABP, SIM2, PSTPIP2, GMFG, CLIP1, TFAP4, WFDC1, BACE1

Column: Table_3.xlsx-All_gene_lists-WP_TCA_CYCLE_IN_SENESCENCE
Caption: as ASIGs because they are upregulated during cellular senescence; they are all listed in **Supplementary Table S3**  Aging/senescence-induced genes  Click here for additional data file
Genes (10): PDP2, MDH1, ME1, PDHA1, ME2, GOT1, FH, TP53, PDK1, BRAF

Column: Table_3.xlsx-All_gene_lists-WP_SENESCENCE_AND_AUTOPHAGY_IN_CANCER
Caption: as ASIGs because they are upregulated during cellular senescence; they are all listed in **Supplementary Table S3**  Aging/senescence-induced genes  Click here for additional data file
Genes (105): RSL1D1, VTN, BRAF, MAP2K1, IL1B, IGF1R, IL6R, GSN, CCL3, ATG7, INS, SRC, COL1A1, MTOR, PLAT, ULK1, MDM2, FKBP8, SMAD3, CDKN2A, CDKN1A, SERPINB2, IRF1, SERPINE1, LAMP1, MLST8, HRAS, INHBA, IL3, SPARC, LAMP2, CD44, KMT2A, IFNG, RNASEL, CXCL14, AKT1S1, ATG10, HMGA1, RB1, E2F1, ATG16L1, SLC39A4, CXCL8, ATG12, CDC25B, ATG14, TP53, IL24, UVRAG, SH3GLB1, SQSTM1, MAP1LC3A, IL6ST, MAP1LC3C, CEBPB, IRF7, SLC39A1, ING1, IGFBP7, TNFSF15, COL3A1, COL10A1, GABARAPL2, ATG3, PLAU, IGFBP5, CXCL1, IFNB1, BCL2, PTEN, SMAD4, AMBRA1, JUN, BMI1, ATG5, CREG1, GSK3B, PCNA, FN1, ING2, GABARAPL1, SLC39A2, PIK3C3, IL1A, BMP2, RAF1, THBS1, MAP1LC3B, RB1CC1, IGF1, IL6, IGFBP3, MAP2K3, BECN1, GABARAP, SLC39A3, MAPK14, IFI16, ATG13, IRF5, TGFB1, MAPK1, CDKN1B, MMP14

Column: Table_3.xlsx-All_gene_lists-GOBP_REGULATION_OF_CELL_AGING
Caption: as ASIGs because they are upregulated during cellular senescence; they are all listed in **Supplementary Table S3**  Aging/senescence-induced genes  Click here for additional data file
Genes (48): ZKSCAN3, NEK4, VASH1, KRAS, ABL1, BCL2L12, SLC30A10, NEK6, RSL1D1, ING2, ZMPSTE24, SIRT1, FZR1, MARCHF5, BCL6, FBXO5, FOXM1, YBX1, TERF2, WNT1, AKT3, BMPR1A, NUAK1, TERT, PRKDC, CDK6, YPEL3, HMGA2, RBL1, ARG2, LMNA, MIF, ZNF277, TP53, KIR2DL4, MAP3K3, BMAL1, HLA-G, PAWR, HMGA1, CGAS, B2M, PLK2, PNPT1, CDKN2A, TWIST1, PTEN, EEF1E1

Column: Table_3.xlsx-All_gene_lists-GOBP_POSITIVE_REGULATION_OF_CELL_AGING
Caption: as ASIGs because they are upregulated during cellular senescence; they are all listed in **Supplementary Table S3**  Aging/senescence-induced genes  Click here for additional data file
Genes (15): HLA-G, B2M, HMGA2, CDKN2A, YPEL3, CGAS, EEF1E1, KIR2DL4, PAWR, ARG2, TP53, LMNA, SIRT1, HMGA1, KRAS

Column: Table_3.xlsx-All_gene_lists-GOBP_REPLICATIVE_SENESCENCE
Caption: as ASIGs because they are upregulated during cellular senescence; they are all listed in **Supplementary Table S3**  Aging/senescence-induced genes  Click here for additional data file
Genes (16): WRN, TERT, ATM, ATR, CDKN2A, ROMO1, PLA2R1, TP53, ERCC1, SERPINE1, CDKN1A, CHEK2, CTC1, MME, CHEK1, WNT16

Column: Table_3.xlsx-All_gene_lists-Purcell
Caption: as ASIGs because they are upregulated during cellular senescence; they are all listed in **Supplementary Table S3**  Aging/senescence-induced genes  Click here for additional data file
Genes (31): APOL3, CD163L1, IFI27, MYD88, GNG11, IL32, PLAU, APOL1, MLKL, C3, IL1B, GCA, BATF2, ICAM1, PMAIP1, TNFAIP3, DUSP6, CD82, LGALS9, BIRC3, GMPR, CTSS, TNFRSF18, ATF3, ISG20, HERC5, COL17A1, RSPO3, OASL, CLDN1, CXCL2

Column: Table_7.xlsx-CMAP_import-up
Caption: Drugs with CMap score >90 or< −90 are generally used for further research (22). **Supplementary Table S7**  List of genes used for CMap analysis and CMap score of all drugs  Click here for additional data file
Genes (160): NDST4, AKR1C2, KERA, CLEC3A, BAGE5, SSX1, TDO2, BAGE3, PANX3, NBPF6, CNMD, ADH7, DSC3, GABRA3, UGT1A4, SFN, ANXA10, CA9, CLCA2, RIPK4, HAPLN1, SLC38A3, UGT1A7, ZNF560, FCGBP, CYP4F11, PTHLH, EPGN, HILPDA, GPX2, CXCL10, ULBP2, MAGEA1, LAMA1, SLC38A11, TAC3, HHIP, FMO1, ITIH6, CCL26, PI15, PLAU, EGLN3, MATN1, EPYC, LHX2, FDCSP, CST1, COL11A1, DRC11, TEX29, GPC1, TPTE, IGFL3, HOXD11, IL17B, TREM2, CXCL5, LY6K, MMP12, NRK, MATN4, ACAN, IL13RA2, PAGE5, TP63, CDKN2A, MLLT11, MMP1, BAGE4, COL9A2, UGT1A8, AMBN, DSG2, STC2, CXCL14, PDPN, FAM180A, FGFBP2, UGT1A10, KYNU, PTGES, COLGALT2, AKR1B10, CCL19, ECM1, CAPN6, UGT1A1, SQLE, NQO1, KCNJ16, CXCL8, UGT1A9, SCGB3A2, EGFL6, CBR1, MFAP5, UGT1A6, S100A1, DSG3, MAGEA6, MELTF, C1QTNF3, CABYR, CRISPLD1, F2RL2, CA12, CHRDL2, AKR1C1, COL10A1, NEFM, CNTN5, MAGEA3, PRL, GJB2, PERP, VSNL1, MFAP4, AK4, S100A2, EPHB2, COL2A1, CES1, SMIM43, MIA, PENK, RDH10, SCRG1, MOXD1, TGFBI, SLC7A11, MMP11, CXCL13, WNT5A, SPINK1, UGT1A5, UCHL1, NBPF4, COXFA4L2, PRAME, KRT17, ABCA4, SERPINB5, DMRT3, PCDHB2, MFAP2, TAC1, AKR1C3, COL9A1, MATN3, COMP, PPP1R1C, ALDH3A1, COL9A3, UGT1A3, HSPB6, ANOS1, LGR5, NRG1, VEGFA

Column: Table_7.xlsx-CMAP_import-dn
Genes (169): ARG1, SMIM24, PGLYRP1, GYPB, HP, EPB42, DEFA4, GATA1, TMEM132C, ORM1, OR12D2, GYPE, IGLL1, ADGRG3, SNCA, TCL1A, ANXA3, GP1BA, VSTM1, CEACAM8, DEFA5, CFP, PDZK1IP1, TLCD4, DEFB1, ALAS2, CEACAM4, TCN1, TCAP, HBA1, HBA2, CRABP1, CEACAM1, DEFA3, SLC25A37, OR6N2, RNASE2, HBB, CLC, CLEC12A, LCN2, CEACAM6, BEST3, FCRLA, CLEC4D, CHL1, ANK1, MGAM, RHD, ACSL6, WIF1, SLFN14, TSPO2, PLAC8, S100A12, RAG1, ADD2, HBG2, UGT2B11, OLFM4, CDA, PRTN3, ITGA2B, KLK3, SLCO4C1, S100A8, CAMP, GLT1D1, MYL4, MCEMP1, HBD, COL17A1, IFIT1B, CLEC1B, SPTB, APOA2, SPTA1, RETN, ABCA10, EPX, TRIM10, XK, LTF, CRISP2, CIDEC, HBM, DMTN, SERPINB10, SLC22A4, CD5L, ATP2A3, CD79B, SLC26A8, SAA1, FCRL1, SLC4A1, GFI1B, CD177, AZU1, RNASE3, S100A9, ANKRD18A, TF, CA1, NIBAN3, BGLAP, FCAR, BPI, PRG2, DNTT, HMBS, KLF1, MPO, SAA2, CDH1, ART4, CR1L, YPEL4, RAG2, TAL1, CRISP3, IL40, HEPACAM2, PADI4, C19orf38, KEL, VPREB1, VPREB3, BEX1, TARM1, PRAM1, OR2W3, PPBP, FCN1, LYZ, SAA4, HEMGN, CTSE, MEPE, RHAG, PRG3, TUBB1, PDE6H, MS4A1, NCF1, ADGRE3, SLC22A16, PRG4, THBS4, S100P, BTNL8, NFE2, PF4, ANKLE1, MMP8, MS4A3, HBG1, AHSP, FOLR3, VAT1L, ELANE, TRIM58, MYB, GYPA, MFSD2B, TENT5C, GFI1, CST7, CTSG

Column: Table_5.xlsx-Sheet1-Unnamed_0
Caption: analysis and univariate Cox regression of the prognosis-related genes in ASIGs are listed in **Supplementary Table S5**  Results of prognosis related genes in ASIGs in single-gene KM analysis and univariate Cox regression  Click here for additional data file
Genes (64): DUSP3, PYCR1, GBP2, MOB3A, NPC2, EHMT2, MYC, PRKCH, LAMP2, MSN, SLC16A3, MAPKAPK3, PTPN1, PPARG, ANXA5, ATG7, ARHGAP1, VASH1, DHPS, STAT5B, ITGAM, UQCRC1, RSPO3, GTF2H2, TMED10, HPS5, MAP3K3, NOG, G6PD, GLB1, EPS8, SUPT5H, CD82, INSR, VAMP8, TNFRSF10C, PDK1, EEFSEC, SAMD9L, TES, PML, GRN, HJURP, SOCS1, CEBPA, GCA, NUDT1, NOL3, STAT5A, MAPK14, MAP3K5, AMBRA1, ERCC4, BLVRA, BLCAP, CAT, GPX1, CDK6, ZNFX1, SORBS2, LIMK1, BMAL1, BAK1, PRMT6
